Paper: PMC4055598
Source: Rummagene, which extracts columns of genes from supplementary tables. Genes are given as human symbols even where the study used another organism, and not in the table's order.

Column: pone.0099096.pdf-0-Unnamed_0
Genes (19): FAU, HTR1E, PSMD1, RPS13, RPS15, RPS16, RPS17, RPS18, RPS19, RPS20, RPS21, RPS23, RPS24, RPS25, RPS26, RPS27, RPS28, RPS29, RPS5
